Paper: PMC10548613
Source: Rummagene, which extracts columns of genes from supplementary tables. Genes are given as human symbols even where the study used another organism, and not in the table's order.

Column: 12943_2023_1859_MOESM4_ESM.xlsx-Table_S4_653_genes_with_two_pe-Table_S5_653_genes_with_two_peaks_within_promoter_region
Caption: subsequently extracted 653 genes with two peaks within promoter region for further study (Table **S5**)  Additional file 4: Table S5
Genes (479): KCNK17 HM13 PSMC2 VMP1 ADA2 POU2F2 ABHD16A RUNX1 ANKRD40 TERF2 KLK14 KIAA1755 NCOR1 LRRC32 SAMD13 ARRDC3 MATR3 RAC2 CA4 CX3CR1 PPP1R1B FOXK2 CYRIB PRKCH PAM CAB39 AP1G1 SHC1 MSANTD3 IGF1R CLXN MED18 SLA ZBTB45 TNFRSF1A HOXB3 GULP1 YAP1 AKAP12 SLC12A6 ELN NOTCH4 SNU13 CPNE3 DRC7 VPS26C CLCN3 DPF3 S100A11 SLC30A9 ST3GAL1 OTOP3 KPNA6 JMJD1C TBCK PATL2 KSR1 C1QTNF6 LINGO1 TTLL7 TARS1 ARHGEF1 CCDC40 CELF6 DISP2 MAD2L1BP KATNAL2 PANK2 PLB1 LSM14A SAMD4A PLCB2 IGF2BP3 LSP1 EFHD1 CYP11A1 BLCAP NSMCE2 SH3PXD2A PHF19 DNMT3B GLB1L TPO RBFOX3 LRP8 C2 LUC7L3 ABCC8 YWHAZ EXTL3 NRIP1 BFSP1 DCBLD2 APOL3 PRCD PIK3C2G SDK2 DYNLT1 RGS12 HOGA1 RNASE10 ERI1 KLHDC4 HEATR4 VSIG8 MX1 JPH4 MYOZ3 CD44 SLC26A9 TBL1XR1 ZFP36L1 GALNT16 ANKFN1 UBE2D3 ADCYAP1R1 SLC1A6 ABCC3 KRT78 HDAC7 TMPRSS2 MACROD1 SGK2 ATN1 CDH26 BAG3 CHCHD6 STAT6 CTNND1 SLC38A2 MYO7A TTYH2 PRSS16 NTRK3 C1QTNF4 CHRDL2 ASPH SPAG9 BOC SHTN1 MAP3K7CL BCL9L WSB2 LAG3 PHLDB1 NOVA2 ABCC2 MYO18A CRHR1 NFASC TFEB CRACR2A TMEM72 SPTB CARD14 SCNN1A ZNF383 LCA5L NLRC5 STN1 CDK3 DNAJB2 RUSF1 ANO2 CASZ1 PRKACB PIGV TXNRD1 TMPRSS6 HTRA1 FAM3C MEGF11 SORBS3 SREBF1 GRB2 CCDC91 GNA15 KRT9 SCNN1B KCNK12 GFAP TUBB PITPNM2 DGKB PPP1R1C CRTAC1 XPO1 DUT POLD4 CCDC88A RAB27A RASSF5 WNT10A PCBP3 PLEKHA7 MROH1 KCNT1 HMGA2 PDE6B TRIM47 CACNA1A COPZ1 SCN4B NR2F2 CD163L1 PLK4 CDC42BPA DMBX1 SLC68A1 SAP30BP IL2RB KRABD3 ABCB9 IQSEC1 PEX11G DLG4 GRM4 SAMD14 ZNF865 FLT1 KAZALD1 GSN COL22A1 EDN3 CHMP2B PHC2 PLXDC1 CLPB FOCAD CCT3 ST6GALNAC1 DDR2 FRMD1 SEPTIN4 CUEDC1 F2RL1 RPAP1 PSMG2 ZNF423 CAPN9 PSD PDP1 EFS NDRG1 HNRNPUL1 MDGA2 DLGAP2 AOPEP ABCA7 FAIM2 SLC19A1 PBLD PPP2R1A ADGRF5 STX17 DDA1 RHBDF2 HNRNPD PTPN5 MYO15B TPM4 CCDC33 RYR3 UBE2H EHBP1 WSCD2 HLF MNT MAN1C1 PECAM1 GLS2 NCALD PSTPIP1 NEK9 THNSL2 CACNA1G HOXA9 GAB4 DTX1 CHRNA2 ANK1 DNAJB1 USP47 LOXL2 CFAP119 FUBP3 SLC45A3 MBTPS1 EIF2AK2 PTPRN SHANK2 ACE PCDH7 PTPRM KRT8 DMBT1 MYL12B ZFHX3 ANGPT2 DDX60L MCRIP1 PSD4 RIN3 TOP1MT KRT75 LRRIQ1 ARHGAP9 CAMK2A DYRK1A CPOX SNX9 KIF19 JPH3 TM9SF3 TSPAN14 SLCO2B1 MCCC2 SYNGAP1 ANXA10 SOCS6 PRKCD KCNIP2 NT5DC2 H3-3B SACK1A ARHGAP44 TM6SF2 ABCA5 CDCP1 FADS2 STK39 PITPNM3 FAM234B FAM78A TRAPPC9 GATA4 ATP1A2 CDH5 CYFIP2 NR4A3 EN1 NDRG2 CTCFL PPP4R3B ITGB1 CSRP1 MUC4 GLDC TACC2 KANSL1 TSPOAP1 OBSCN KCMF1 SMAD3 CPNE4 VSIR KITLG MTCL1 NEURL1 DENND3 WWTR1 TAC3 ETV6 SLC20A2 MYOF LMBRD1 LDLRAD4 CHD2 PTPN2 HOMER2 PHF21A TOM1L2 TMEM92 UBAP2L KALRN RASGRF1 TFF1 GRAMD1B EVA1A RPL37 DQX1 BUB3 SOS1 ATP1A3 GNLY COL13A1 BCAS3 IER3 MTMR11 HMGCL ZMYND8 ITPRID2 FOXJ3 ADCK1 SLC24A1 SMCHD1 BTG3 MYLK2 ELOVL1 KLHDC8A EPHB1 UCHL5 PHLDB2 H4C2 LMNA MBD5 FOSL1 PRDM15 CACNA1C NPTX1 ST3GAL3 KCNN4 VARS1 INTS13 SULT1C2 RAD51B PALLD C17orf67 TG DENND2B S100A2 PPP3CA UQCC1 HPX LTBR DPH1 RAB2A SLC22A8 MALL RGL1 RFLNA SBK3 UVSSA SLC9A8 ARHGAP12 PDE4B U2SURP MEGF8 LOXHD1 AP3B2 ANXA2 FAT1 SLC22A2 FBXO15 ATAD2B ITGA3 TLN2 TESPA1 PHACTR3 CAPN2 MROH7 FMNL1 SMG9 DAPK2 MT2A ZNF143 IRAG1 ADGRD1 SCN4A USP36 PPFIA4 ARHGAP40 B3GAT1 MX2 RNF220 MET NOTCH3 TMEM132E DNAH9 RASSF4 LDB3 DST UBE3A COL16A1 PNKD SLC1A2 FRMD5 NPAS2 DNAI2

Column: 12943_2023_1859_MOESM4_ESM.xlsx-Table_S4_653_genes_with_two_pe-Unnamed_1
Caption: subsequently extracted 653 genes with two peaks within promoter region for further study (Table **S5**)  Additional file 4: Table S5
Genes (479): MX1 ST3GAL1 JPH3 THNSL2 TESPA1 PDP1 GAB4 ARHGEF1 MACROD1 KRT8 SLC19A1 HEATR4 CUEDC1 UBAP2L HTRA1 CAPN2 SCN4A ZNF865 ZFP36L1 SLC24A1 RASSF4 STN1 RASSF5 RGS12 LRRIQ1 LOXHD1 MTCL1 MYO15B SPAG9 CSRP1 SCN4B CACNA1A RYR3 BUB3 PLXDC1 PSD4 ANO2 FAM3C ZBTB45 EXTL3 CTCFL GRB2 SHC1 FOXJ3 HDAC7 CELF6 CLXN VPS26C MUC4 CHCHD6 VSIG8 AP1G1 ABCA7 BCL9L WNT10A RUSF1 PALLD ATAD2B SLC22A8 PRCD GNA15 FUBP3 SDK2 SCNN1A S100A2 MSANTD3 AKAP12 KLHDC8A CDC42BPA SBK3 PRKCD LCA5L NOTCH3 S100A11 CLCN3 KAZALD1 SNU13 ERI1 EIF2AK2 DENND3 KCNK12 CRTAC1 ARHGAP12 NPAS2 PPP4R3B CPOX NFASC CHD2 DPF3 GLB1L FLT1 DNMT3B PSTPIP1 ARHGAP44 CPNE4 ABCC2 GLDC TG NTRK3 PPP1R1B SAMD14 ADCK1 ABCC8 CRHR1 KCNK17 NSMCE2 PHLDB2 DLGAP2 GNLY SCNN1B MDGA2 ZNF143 PITPNM2 CX3CR1 AOPEP KCNT1 LRRC32 TTYH2 CRACR2A TM9SF3 OBSCN MBD5 SGK2 CHMP2B TERF2 COL13A1 PSMC2 BCAS3 TAC3 GRAMD1B C2 TOP1MT UBE2H MROH1 SREBF1 PLK4 OTOP3 YWHAZ ZNF892 IGF1R NEURL1 POLD4 HM13 FAM234B LRP8 FADS2 FOCAD DUT XPO1 TRIM47 PPP2R1A ELOVL1 IRAG1 JPH4 ITPRID2 KCNN4 MTMR11 TPO COPZ1 LMNA TMEM72 NDRG2 CPNE3 UVSSA CYP11A1 FRMD5 PHLDB1 LMBRD1 TMEM92 NEK9 TFF1 CCDC91 MAD2L1BP ASPH MED18 PTPN2 NCALD SEPTIN4 SULT1C2 CA4 RIN3 DNAJB1 MEGF11 EPHB1 MX2 NLRC5 CARD14 KRABD3 RNASE10 H3-3B HLF LDB3 FMNL1 HMGA2 USP47 ST6GALNAC1 PCBP3 PPP3CA NDRG1 DNAJB2 CAPN9 MBTPS1 HOMER2 SLCO2B1 KITLG SHANK2 HOXA9 KRT9 ATP1A3 FOSL1 MCCC2 MCRIP1 CAB39 DMBX1 TMPRSS2 NCOR1 PRKACB NT5DC2 ANKRD40 PNKD TUBB SMAD3 DCBLD2 SLC30A9 ARRDC3 ARHGAP9 CLPB FAM78A PDE6B ATN1 TMPRSS6 KCMF1 CCDC40 UBE2D3 LINGO1 MYO18A CD44 ABCA5 SAP30BP NR4A3 SACK1A BOC ABCB9 TTLL7 TBCK FAIM2 SLC38A2 RPAP1 TOM1L2 CASZ1 ADGRF5 DMBT1 C17orf67 PSD RAB2A RGL1 MT2A CCT3 DNAH9 MNT KANSL1 MALL ZMYND8 CCDC88A DISP2 CD163L1 SLC1A2 PLB1 VMP1 SLC22A2 SMCHD1 PCDH7 RAD51B COL22A1 CDH26 CDK3 MET ADA2 TNFRSF1A SORBS3 PIK3C2G MAN1C1 U2SURP SAMD4A KRT75 EN1 USP36 VSIR MYL12B PITPNM3 STK39 MYOF LDLRAD4 AP3B2 KSR1 DST CAMK2A MYLK2 RASGRF1 RPL37 PTPN5 DDA1 GRM4 DAPK2 BTG3 DPH1 KLK14 SLC12A6 F2RL1 PLEKHA7 PTPRN C1QTNF4 PAM KPNA6 DDR2 IQSEC1 FAT1 RHBDF2 YAP1 EHBP1 SH3PXD2A APOL3 C1QTNF6 TBL1XR1 BLCAP KALRN SLC45A3 KATNAL2 CHRDL2 ANKFN1 SMG9 RBFOX3 SLC26A9 PLCB2 SOS1 STX17 DGKB DENND2B CTNND1 ITGA3 PPP1R1C EFS NR2F2 HOGA1 TFEB NOVA2 TPM4 SLC68A1 SPTB CYFIP2 PHC2 TM6SF2 FRMD1 GFAP CHRNA2 ABHD16A ADGRD1 SLC20A2 HOXB3 MAP3K7CL PEX11G ANXA2 NRIP1 ANXA10 VARS1 UBE3A CFAP119 B3GAT1 TSPOAP1 PSMG2 EVA1A ANK1 TACC2 DRC7 TLN2 WSB2 TXNRD1 ZFHX3 TSPAN14 LOXL2 CYRIB WSCD2 UCHL5 DQX1 LSP1 GALNT16 ACE H4C2 GSN KIF19 PHF21A SNX9 KCNIP2 FBXO15 PDE4B SLC1A6 PPFIA4 TMEM132E CACNA1G SYNGAP1 ANGPT2 CDH5 KIAA1755 GATA4 PIGV MYOZ3 UQCC1 IL2RB ARHGAP40 MROH7 KRT78 PHACTR3 PTPRM DLG4 TARS1 LAG3 LTBR MYO7A ADCYAP1R1 ABCC3 GLS2 POU2F2 DYRK1A RAB27A DTX1 PANK2 HPX DYNLT1 RUNX1 LSM14A HNRNPD RNF220 ETV6 EDN3 BAG3 JMJD1C NPTX1 SOCS6 DNAI2 GULP1 PHF19 CACNA1C FOXK2 ZNF383 ATP1A2 KLHDC4 HMGCL TRAPPC9 IER3 INTS13 PRDM15 CDCP1 STAT6 NOTCH4 SAMD13 EFHD1 CCDC33 RAC2 PRKCH DDX60L ELN ITGB1 PBLD SLA IGF2BP3 SHTN1 HNRNPUL1 BFSP1 PATL2 PRSS16 COL16A1 MATR3 ST3GAL3 PECAM1 LUC7L3 ZNF423 SLC9A8 MEGF8 WWTR1
